Source: Rummagene, which extracts columns of genes from supplementary tables. Genes are given as human symbols even where the study used another organism, and not in the table's order.

Genes (178): ABAT, ABCC3, ABTB3, ADGRF1, AFF3, AGR3, ANP32E, APBB2, ART3, ATL2, ATP6V1C2, B3GNT5, BCL2, BLACAT1, BTG3, C1orf226, C21orf91, C5AR2, CA12, CACNB1, CCDC170, CCDC74A, CCDC74B, CDCA2, CDK12, CDR2L, CEACAM6, CES1, CFAP46, CGAS, CHI3L2, CLCA2, CLEC3A, CLSTN2, COL13A1, COL22A1, COL9A3, CPLX1, CRISP3, CRYAB, CWC25, CXCL16, CXCL17, CXXC5, DCDC1, DNALI1, DOK7, DSC2, DUSP6, ELF5, ELOVL2, EPOP, ERBB2, ERBB4, ESR1, EVL, FAM171A1, FBXL20, FGG, FOXC1, FSIP1, FZD7, GABRP, GATA3, GCNT2, GFRA1, GPT2, GRB7, GREB1, GRPR, GSDMB, GSTP1, HERC5, HORMAD1, IFIH1, IL6ST, KCNK15, KCNK5, KDM4B, KMO, KYNU, L3MBTL4, LASP1, LASP1NB, LONRF2, LONRF3, MAB21L4, MALL, MAP3K21, MAPT, MCCC1, MED1, MED24, MELTF, MFSD2A, MIEN1, MLLT6, MMP7, MNX1, MRPL45, NANOS1, NAT1, NCMAP, NEK10, NEUROD2, NFIB, NKAIN1, NOS1AP, NXNL2, ORMDL3, PAPSS1, PCGF2, PGAP3, PGR, PHGDH, PIP4K2B, PLCG2, PM20D2, PNMT, PPP1R1B, PRKX, PROB1, PSMD3, RAB6C, RASD2, RBM24, RERG, RGS22, RIMS4, RNF182, ROPN1B, RPL19, RPL23, RTP4, S100A7, S100A7A, S100A8, SACK1A, SCUBE2, SEMA3B, SFT2D2, SLC25A37, SLC7A2, SNPH, SOCS7, SOX10, SOX6, SPATA24, SPATA46, SPNS2, SRARP, ST8SIA1, STARD3, STOX2, SUSD3, SYBU, SYNM, SYT16, TANK, TBC1D9, TCAP, TFF1, THSD4, TMCC2, TMEM40, TMEM86A, TMPRSS4, TNFAIP1, TP53BP2, TPBG, UGT8, WNK3, WWP1, ZIC1, ZIC4, ZNF516, ZNF552, ZNF883
Column: 41419_2023_5908_MOESM14_ESM.xlsx-SIMCA-Unnamed_2; 41419_2023_5908_MOESM13_ESM.xlsx-MarkerGenes-Unnamed_2
Caption: with the top ten predictors illustrated in Fig. 3C and are listed in Table **S5**  Table S5

Genes (53): ACOT4, APBB2, BCL2, BTG2, CA12, CAP2, CCDC74A, CCDC74B, CCND1, CELSR1, CLRN1, DCDC2, DLGAP1, ELOVL2, ENPP5, ERICH3, ESR1, GLUL, GP2, GPR137C, GREB1, ID1, IL6ST, IRS1, KCNJ11, KSR2, LAMA3, LYPD6, MACIR, MPPED2, MYB, NEBL, NOVA1, NR2E3, PCSK6, PLEKHB1, PRKAR2B, RAB3B, RBM24, RETREG1, SERPINA3, SFXN2, SLC1A2, STC2, SUSD3, SYBU, TCEAL1, ZBTB18, ZNF208, ZNF214, ZNF587B, ZNF676, ZNF729
Column: 41419_2023_5908_MOESM20_ESM.xlsx-Sheet0-Unnamed_5
Caption: the corresponding up- and downregulated mRNAs revealed multiple miRNA-mRNA interactions as presented in Tables **S11**  Table S11

Genes (52): ACOT4, APBB2, BCL2, BTG2, CA12, CAP2, CCDC74A, CCDC74B, CCND1, CELSR1, CLRN1, DCDC2, DLGAP1, ELOVL2, ENPP5, ERICH3, ESR1, GLUL, GP2, GPR137C, GREB1, IL6ST, IRS1, KCNJ11, KSR2, LAMA3, LYPD6, MACIR, MPPED2, MYB, NEBL, NOVA1, NR2E3, PCSK6, PLEKHB1, PRKAR2B, RAB3B, RBM24, RETREG1, SERPINA3, SFXN2, SLC1A2, STC2, SUSD3, SYBU, TCEAL1, ZBTB18, ZNF208, ZNF214, ZNF587B, ZNF676, ZNF729
Column: 41419_2023_5908_MOESM20_ESM.xlsx-Sheet0-Unnamed_6
Caption: the corresponding up- and downregulated mRNAs revealed multiple miRNA-mRNA interactions as presented in Tables **S11**  Table S11

Genes (17): C9orf40, CDKN2A, CKS1B, DEPDC1B, FZD7, GPAT3, ID1, IL34, ITGB8, KHDRBS3, MAP3K21, MORN3, MYBL1, PLEKHB1, RND2, SIM1, SKA1
Column: 41419_2023_5908_MOESM23_ESM.xlsx-Sheet0-Unnamed_5
Caption: the corresponding up- and downregulated mRNAs revealed multiple miRNA-mRNA interactions as presented in Tables S11–**S14**  Table S14

Genes (16): C9orf40, CDKN2A, CKS1B, DEPDC1B, FZD7, GPAT3, IL34, ITGB8, KHDRBS3, MAP3K21, MORN3, MYBL1, PLEKHB1, RND2, SIM1, SKA1
Column: 41419_2023_5908_MOESM23_ESM.xlsx-Sheet0-Unnamed_6
Caption: the corresponding up- and downregulated mRNAs revealed multiple miRNA-mRNA interactions as presented in Tables S11–**S14**  Table S14

Genes (1350): A2ML1, ABAT, ABCA12, ABCA13, ABCA9, ABCC4, ABCC8, ABCF2-H2BK1, ABHD12B, ABHD2, ABLIM3, ACADSB, ACBD7, ACER2, ACKR2, ACOT11, ACOT4, ACOX2, ACSL6, ACSM3, ACSS3, ACTA2, ACTG2, ADAM20, ADAM21, ADAMTS15, ADAMTS3, ADCY1, ADCY5, ADCY9, ADD2, ADGRB2, ADGRG1, ADGRG6, ADGRL2, ADGRV1, ADIRF, ADORA1, ADRA2A, ADTRP, AFF3, AGBL4, AGR2, AGR3, AGTR1, AIF1L, AIM2, AKR1C3, AKR1E2, AKR7A3, AKT3, ALDH1A3, ALDH3A2, ALDH3B2, ALOX15B, AMOT, AMPH, AMZ1, ANKRD29, ANKRD30A, ANKRD30B, ANKRD33B, ANOS1, ANP32E, ANXA3, ANXA8, ANXA8L1, ANXA9, AP3B2, APBB2, APCDD1L, APOBEC3B, APP, AQP5, AQP9, AR, AREG, ARHGEF26, ARHGEF38, ARHGEF4, ARSG, ART3, ASPA, ASPHD1, ASPN, ASTN2, ATAD3C, ATL2, ATOSA, ATP11A, ATP11B, ATP13A4, ATP13A5, ATP1A1, ATP6V1C2, ATP7B, ATRNL1, B3GNT5, B3GNT7, B4GALT6, BAIAP3, BBIP1, BBOF1, BBS1, BCAM, BCAN, BCAS1, BCAS4, BCL11A, BCL2, BCL2L14, BEX1, BHLHE40, BIRC3, BLACAT1, BMAL2, BMERB1, BMP6, BMPR1B, BNC1, BRINP3, BTG2, BTG3, BTLA, C14orf132, C1QTNF3, C1QTNF7, C1orf116, C1orf21, C1orf226, C21orf91, C22orf23, C2CD2, C3orf52, C4A, C4B, C5AR2, C5orf46, C9orf152, CA1, CA12, CA2, CA9, CABP4, CACHD1, CACNA1D, CACNA1G, CACNA1H, CACNA2D2, CACNB4, CACNG4, CACNG8, CAD, CADM2, CADPS, CALB2, CAMK2B, CAP2, CAPN6, CAPN8, CARNS1, CAVIN3, CBFA2T3, CBLN2, CBR1, CBS, CCDC125, CCDC148, CCDC158, CCDC170, CCDC40, CCDC74A, CCDC74B, CCDC82, CCDC9B, CCL28, CCL5, CCN5, CCND1, CCNE1, CCNG2, CCR5, CD109, CD300E, CD38, CD7, CD79A, CD82, CDC123, CDC20, CDC42EP1, CDCA2, CDCA7, CDH3, CDK6, CDKL2, CDKN2A, CDKN2B, CDYL2, CEACAM5, CEACAM6, CEBPB, CECR2, CELF4, CELSR1, CELSR2, CENPP, CENPW, CERS6, CFAP276, CFAP43, CFAP44, CFAP46, CFAP57, CFAP70, CGAS, CHAD, CHI3L1, CHI3L2, CHODL, CHRD, CHRM3, CHST3, CHST6, CIB2, CISH, CLCN4, CLDN1, CLDN23, CLDN3, CLDN8, CLEC3A, CLIC6, CLIP4, CLRN1, CLSTN2, CMBL, CMPK2, CNKSR2, CNN1, CNNM1, CNTN3, CNTNAP2, COBL, COL11A2, COL22A1, COL25A1, COL27A1, COL9A3, COLGALT2, COLQ, CORO6, COTL1, COX6C, CPA4, CPAMD8, CPB1, CPEB2, CPLX1, CPQ, CRAT, CRIP1, CROT, CRYAB, CSMD2, CSMD3, CSRP2, CSTB, CTNND2, CTSV, CTTNBP2, CUEDC1, CX3CL1, CXADR, CXCL1, CXCL14, CXCL16, CXCL2, CXCL8, CXXC4, CXXC5, CYB5A, CYB5R2, CYP19A1, CYP21A2, CYP27A1, CYP27C1, CYP2J2, CYP39A1, CYP3A7, CYP4B1, CYP4F8, CYP4Z1, CYP7B1, CYP8B1, CYRIA, DACH1, DCDC1, DCHS2, DCPH1, DDIT4, DEGS2, DEMA1, DEPTOR, DGAT2, DHRS2, DIPK2A, DIRAS1, DKK1, DLEU7, DLG5, DNAAF1, DNAAF11, DNAAF3, DNAH11, DNAH2, DNAH5, DNAH7, DNAI7, DNAJC12, DNAJC18, DNAJC6, DNALI1, DNMBP, DNPH1, DOC2A, DOCK3, DOK7, DPP4, DRC3, DSC2, DSC3, DSG2, DSG3, DUSP1, DUSP4, DZIP1, EBF4, ECHDC3, ECM1, ECM2, EDARADD, EDN1, EEF1A2, EEIG1, EFCAB11, EFCAB12, EFCAB6, EFCC1, EFNA5, EGFR, EGR1, EGR3, ELAPOR1, ELF5, ELOVL2, ELOVL5, ELP2, EMX1, EN1, ENO1, ENPP1, ENTPD8, EPCAM, EPHA3, EPHA4, EPHB1, EPHB3, EPN3, ERBB4, ESR1, ETNK2, EVL, EXTL1, EYA2, F13A1, F7, FABP5, FAM107A, FAM110B, FAM124A, FAM131B, FAM135B, FAM171A1, FAM171B, FAM184A, FAM184B, FAM20C, FAM234B, FAM237B, FAM47E, FASN, FAT1, FAT2, FBLN2, FBN3, FBP1, FBXL7, FBXO15, FBXO17, FBXO2, FBXO27, FBXO32, FCRL5, FCRLA, FDCSP, FER1L5, FERMT1, FGD3, FGFR1, FGFR3, FIBCD1, FIGN, FLNA, FLT3, FMN1, FNDC4, FOSB, FOXA1, FOXC1, FOXC2, FOXL1, FOXQ1, FREM2, FRMD3, FRMD4A, FRMPD2, FRMPD3, FRS2, FSCN1, FSIP1, FSTL4, FUT4, FUT8, FXYD5, FYB2, FZD7, GABBR2, GABRB2, GABRE, GABRP, GALNT10, GALNT12, GALNT13, GALNT16, GALNT3, GALNT6, GAMT, GARIN6, GATA2, GATA3, GCNT2, GCSAM, GDF15, GFOD1, GFRA1, GIPC3, GJA1, GLB1L2, GLDN, GLI3, GLIPR2, GLRA3, GLUL, GNAI1, GNG4, GNLY, GP2, GPAT3, GPR161, GPR180, GPR63, GPRC5A, GPRC5B, GPRIN2, GPT2, GPX7, GRAMD2A, GREB1, GREB1L, GREM2, GRIK3, GRIN1, GRIN2A, GRIN2B, GRM4, GRM6, GRPR, GSDMC, GSPT2, GSTA4, GSTM3, GSTP1, GTF2H2, GTF2H2C, GUCY1A1, H1-1, H2BC9, H3C10, H3C6, H4C15, HACD1, HAPLN3, HAS3, HCAR1, HENMT1, HERC5, HGD, HHAT, HID1, HLA-DOB, HMGA1, HORMAD1, HOXB2, HOXB3, HOXB4, HOXB5, HOXB6, HOXC10, HOXC4, HOXC5, HOXC6, HOXC8, HOXD8, HPGD, HPGDS, HPX, HR, HSPA2, HSPB8, ICAM1, ICAM2, ID4, IDUA, IFFO2, IFI44, IFI44L, IFIH1, IFIT2, IFNLR1, IGDCC3, IGF2, IGF2BP2, IGF2BP3, IGFBP4, IGFBP5, IGFBPL1, IGSF1, IL12RB2, IL17RE, IL20, IL27RA, IL32, IL33R, IL34, IL6ST, IMPA2, INAVA, INHBB, INPP4B, INPP5J, INSYN1, IQCJ-SCHIP1, IQUB, IRF4, IRS1, IRX5, ISOC1, ITGA6, ITGB4, ITGB6, ITGB8, ITIH6, ITM2C, ITPK1, ITPR1, ITPRID1, ITPRIPL1, IYD, JPH2, JRKL, KANK4, KAT6B, KCNA2, KCNC2, KCNC3, KCNC4, KCND2, KCNE4, KCNG1, KCNH1, KCNJ11, KCNJ2, KCNJ3, KCNK15, KCNK5, KCNK6, KCNMA1, KCNMB2, KCNN4, KCNQ4, KCTD14, KCTD6, KDM4B, KHDRBS3, KIAA0825, KIAA1549L, KIF12, KIF1A, KIF9, KIFC3, KIT, KITLG, KLF5, KLHDC7A, KLHDC9, KLHL31, KLK10, KLK5, KLK6, KLK7, KLRC1, KLRG2, KRABD1, KRT14, KRT16, KRT17, KRT23, KRT5, KRT6A, KRT6B, KRT7, KRT81, KRTCAP3, L1CAM, L3MBTL4, LAD1, LAMA3, LAMB3, LAMC2, LAMP3, LANCL2, LANCL3, LARGE1, LARGE2, LBR, LCN12, LCN2, LEF1, LETM2, LGALSL, LGR5, LIN7A, LIPG, LMNTD2, LMO4, LMOD1, LMX1B, LNX1, LOC102724560, LOC107983987, LOC112694756, LONRF2, LPIN1, LPL, LRG1, LRGUK, LRIG1, LRP4, LRP8, LRRC17, LRRC3, LRRC46, LRRC49, LRRC8C, LRRIQ1, LRRN4CL, LTO1, LUZP2, LY6E, LY6K, LY75, LYN, LYNX1, LYPD3, LYPD5, LYPD6, LYPD6B, LZTS3, MACIR, MACROD2, MAGED2, MAGED4B, MAGI3, MALRD1, MAMDC2, MAML2, MAP2, MAP3K21, MAP7D3, MAPT, MCCC1, MCCC2, MCF2L2, MCTP2, MDFI, MDGA2, MEAK7, MED13L, MEGF10, MEGF9, MEIS3, MELTF, MET, METTL8, MFGE8, MFSD2A, MGAM, MGAM2, MGST1, MICALL1, MID1, MISP, MISP3, MKRN3, MKX, MLPH, MME, MMP17, MMP7, MNMIP1, MOB3B, MOCOS, MOGAT2, MORN3, MPP2, MPP7, MPV17L, MPZL2, MREG, MROH6, MROH7, MRPS17, MRPS30, MS4A14, MS4A2, MSANTD1, MSI2, MSLN, MSN, MSX2, MT1X, MTHFD1L, MUC15, MUC16, MUC19, MUC2, MUC6, MUSK, MX1, MX2, MYB, MYCBPAP, MYH14, MYLK4, MYO3B, MYO5C, MZB1, N4BP3, NAGS, NALF1, NAT1, NAV3, NBEA, NBPF4, NCAM2, NCCRP1, NCMAP, NCOA7, NCR3LG1, NDNF, NDRG2, NECTIN1, NEK10, NEK5, NES, NEURL1, NFATC4, NFIB, NHSL1, NIPAL1, NKAIN1, NKD2, NME5, NOP2, NOS1AP, NOSTRIN, NOTCH1, NOVA1, NOXA1, NOXRED1, NPDC1, NPNT, NPR3, NPY1R, NR2E3, NR2F1, NR4A1, NRCAM, NRIP3, NRK, NRXN3, NTN4, NUDT4, NUDT8, NUP62CL, NWD1, NXNL2, NXPH3, OBSCN, ODC1, OGN, OLFM1, OLFM4, OMD, OPLAH, OPN3, OPTN, OR13G1, OR1C1, OSR1, OTX1, OVGP1, OXTR, P4HTM, PABPC5, PADI2, PAK3, PALM, PALS2, PAPSS1, PARD6B, PARM1, PATZ1, PAX6, PCDH10, PCDH19, PCP4L1, PCSK6, PDE10A, PDE4B, PDE9A, PDK1, PDXK, PDZK1, PDZK1IP1, PEG3, PERP, PEX11A, PFKP, PGBD5, PGGHG, PGM1, PGR, PHF21B, PHGDH, PIEZO2, PIK3C2G, PIWIL4, PKIB, PKP1, PLA2G4A, PLAAT4, PLAG1, PLAT, PLB1, PLBD1, PLCD4, PLCG2, PLCH1, PLCL1, PLD1, PLEKHD1, PLEKHF1, PLEKHF2, PLEKHG1, PLEKHG4B, PLEKHG6, PLIN2, PLIN5, PLOD1, PLP1, PLPPR4, PLS3, PLSCR1, PLXNA2, PM20D2, POLD4, POLN, POTEC, POTEE, POTEI, POTEJ, POU2F3, PPARA, PPARGC1A, PPP1CB, PPP1R14C, PPP1R1A, PPP1R3C, PRAME, PREX1, PRKAR2B, PRKX, PRLR, PRNP, PROB1, PROM1, PROX1, PRR15, PRR15L, PRRG1, PRRG3, PRRT2, PRSS12, PRSS16, PRTFDC1, PRUNE2, PSAT1, PSD3, PSPH, PTCH2, PTCHD1, PTGER3, PTGFR, PTPN14, PTPRT, PTPRZ1, PWP2, PWWP3B, PXDC1, QDPR, RAB11FIP1, RAB27B, RAB29, RAB30, RAB3B, RAB6B, RAB6C, RAB7B, RABEP1, RADIL, RAI2, RAPGEFL1, RARA, RARRES1, RASAL1, RASD2, RASEF, RASGEF1B, RASGRF1, RBM24, RBM38, RBM47, RBP7, RCAN1, RCSD1, RDH10, REEP1, REEP6, REPS2, RERG, RET, RETREG1, RFX8, RGL3, RGMA, RGS11, RGS2, RGS22, RHBDL2, RHOB, RHOV, RIBC1, RIC3, RIMS3, RIMS4, RIPK4, RMND1, RNASE1, RND1, RNF145, RNF182, RNF212, RNF43, ROPN1B, ROR1, RORB, RP1, RPH3AL, RPP25, RPP40, RSAD2, RSPH1, RSPO3, RSU1, RTN1, RTN4RL1, RTP4, RUNX3, S100A1, S100A11, S100A6, S100A9, SAA1, SAA2, SACK1B, SACK1E, SAMD11, SAMD15, SCD, SCD5, SCEL, SCGB1D2, SCGB2A2, SCIN, SCN7A, SCNN1A, SCPEP1, SCUBE1, SCUBE2, SDC1, SDR42E1, SEC14L2, SECTM1, SEMA3B, SEMA3C, SEPTIN3, SERPINA1, SERPINA5, SERPINA6, SERPINA9, SERPINB5, SERPINE2, SETBP1, SEZ6L, SFN, SFRP1, SFT2D2, SFXN2, SH3BGRL, SH3GLB2, SHC3, SHC4, SHROOM3, SIAH2, SIDT1, SIM1, SLAIN1, SLAMF7, SLC12A2, SLC13A3, SLC14A1, SLC15A1, SLC16A1, SLC16A10, SLC16A6, SLC19A2, SLC19A3, SLC1A1, SLC1A2, SLC22A3, SLC22A5, SLC25A18, SLC25A37, SLC25A48, SLC26A1, SLC26A2, SLC27A2, SLC27A6, SLC28A3, SLC29A3, SLC2A1, SLC2A12, SLC34A2, SLC35C1, SLC35F2, SLC35F3, SLC38A11, SLC39A6, SLC40A1, SLC43A3, SLC44A2, SLC44A3, SLC44A4, SLC45A3, SLC47A1, SLC4A11, SLC4A8, SLC52A2, SLC5A1, SLC5A6, SLC6A11, SLC6A14, SLC6A17, SLC6A4, SLC6A9, SLC7A2, SLC7A5, SLC7A8, SLC9A6, SLC9C1, SLCO4C1, SLCO5A1, SLITRK5, SLITRK6, SLPI, SLX9, SMAD3, SMC1B, SMCO4, SMIM14, SMO, SMOC1, SMOC2, SMYD2, SORBS2, SORCS1, SORD, SOSTDC1, SOX10, SOX6, SOX9, SPATA18, SPATA24, SPATA31H1, SPATA46, SPATA6L, SPDEF, SPEF2, SPEG, SPIB, SPMIP5, SPOCK2, SPRY3, SPTBN4, SPX, SRARP, SRCIN1, SREBF1, SRGAP1, SRSF12, SSTR2, ST14, ST18, ST3GAL6, ST6GALNAC3, ST6GALNAC5, ST8SIA1, ST8SIA6, STAC, STAC2, STARD10, STC2, STEAP3, STEAP4, STK32B, STMND1, STON2, STOX2, STXBP5L, STXBP6, SULT1A1, SUSD2, SUSD3, SVIL, SYBU, SYNM, SYNPO2, SYT1, SYT13, SYT14, SYT17, SYT9, SYTL2, SYTL4, SYTL5, TACSTD2, TANC2, TANK, TAPT1, TBC1D9, TBX19, TBX3, TCEAL1, TCEAL3, TCEAL4, TCF7L1, TDRD5, TENM3, TESMIN, TEX9, TFF1, TFF3, TGFA, TGFB2, THRSP, THSD4, THSD7B, TINAGL1, TINCR, TIPE3, TLR1, TLR6, TM4SF1, TMC5, TMCC2, TMEM101, TMEM108, TMEM123, TMEM139, TMEM144, TMEM150C, TMEM158, TMEM178B, TMEM200C, TMEM229B, TMEM232, TMEM26, TMEM38A, TMEM64, TMEM71, TMOD1, TMOD2, TMPRSS13, TMPRSS2, TMPRSS6, TNFRSF11A, TNFRSF21, TNIP3, TNNT1, TOB1, TOP1MT, TOX3, TP53BP2, TP53INP1, TPBG, TPO, TPPP3, TPRG1, TPRN, TPSAB1, TPSG1, TRIM2, TRIM29, TRIM3, TRIM47, TRIM58, TRPM6, TRPV3, TRPV4, TRPV6, TSPAN12, TSPAN2, TSPAN33, TSPO, TSPYL5, TTC22, TTC23, TTC23L, TTC34, TTC39A, TTC39B, TTC6, TTLL4, TTLL9, TTYH1, TUB, TUBA3D, TUBA4A, TUBB2B, TUBB3, TXNDC16, UBASH3B, UBD, UBXN10, UGCG, UGDH, UGT2B11, UGT2B15, UGT8, ULBP3, ULK4, UNC13D, UNC5C, VANGL2, VASH2, VAV3, VGLL1, VMP1, VNN2, VSNL1, VSTM2A, VWA1, VWDE, WDR72, WIPF3, WNK2, WNK3, WNK4, WNT3, WNT5B, WNT7B, WWP1, XBP1, XK, XKR9, YBX1, ZBTB8B, ZC3H12C, ZDHHC11, ZDHHC11B, ZG16B, ZIC1, ZIC4, ZMAT4, ZMYND10, ZNF214, ZNF280B, ZNF334, ZNF396, ZNF442, ZNF454, ZNF469, ZNF486, ZNF516, ZNF552, ZNF586, ZNF587, ZNF587B, ZNF652, ZNF703, ZNF814, ZNF844, ZNF91, ZNF92, ZNF99, ZPLD1, ZSWIM4, ZSWIM5
Column: 41419_2023_5908_MOESM11_ESM.xlsx-DEGs_HR_vs_TNBC-Unnamed_1
Caption: upregulated and 410 genes were downregulated in HR+ vs HER2+ (Fig. 2A, and Table **S2**)  Table S2

Genes (1332): A2ML1, ABCA12, ABCA13, ABCA9, ABCC4, ABCC8, ABCF2-H2BK1, ABHD12B, ABHD2, ABLIM3, ACADSB, ACBD7, ACER2, ACKR2, ACOT11, ACOT4, ACOX2, ACSL6, ACSM3, ACSS3, ACTA2, ACTG2, ADAM20, ADAM21, ADAMTS15, ADAMTS3, ADCY1, ADCY5, ADCY9, ADD2, ADGRB2, ADGRG1, ADGRG6, ADGRL2, ADGRV1, ADIRF, ADORA1, ADRA2A, ADTRP, AFF3, AGBL4, AGR2, AGR3, AGTR1, AIF1L, AIM2, AKR1C3, AKR1E2, AKR7A3, AKT3, ALDH1A3, ALDH3A2, ALDH3B2, ALOX15B, AMOT, AMPH, AMZ1, ANKRD29, ANKRD30A, ANKRD30B, ANKRD33B, ANOS1, ANP32E, ANXA3, ANXA8, ANXA8L1, ANXA9, AP3B2, APBB2, APCDD1L, APOBEC3B, APP, AQP5, AQP9, AR, AREG, ARHGEF26, ARHGEF38, ARHGEF4, ARSG, ART3, ASPA, ASPHD1, ASPN, ASTN2, ATAD3C, ATL2, ATOSA, ATP11A, ATP11B, ATP13A4, ATP13A5, ATP1A1, ATP6V1C2, ATP7B, ATRNL1, B3GNT5, B3GNT7, B4GALT6, BAIAP3, BBIP1, BBOF1, BBS1, BCAM, BCAN, BCAS1, BCAS4, BCL11A, BCL2, BCL2L14, BEX1, BHLHE40, BIRC3, BLACAT1, BMAL2, BMERB1, BMP6, BMPR1B, BNC1, BRINP3, BTG3, BTLA, C14orf132, C1QTNF3, C1QTNF7, C1orf116, C1orf21, C1orf226, C21orf91, C22orf23, C2CD2, C4A, C4B, C5AR2, C5orf46, C9orf152, CA1, CA12, CA2, CA9, CABP4, CACHD1, CACNA1D, CACNA1G, CACNA1H, CACNA2D2, CACNB4, CACNG4, CACNG8, CAD, CADM2, CADPS, CALB2, CAMK2B, CAP2, CAPN6, CAPN8, CARNS1, CAVIN3, CBFA2T3, CBLN2, CBR1, CBS, CCDC125, CCDC148, CCDC158, CCDC170, CCDC40, CCDC74A, CCDC74B, CCDC82, CCDC9B, CCL28, CCL5, CCN5, CCNE1, CCNG2, CCR5, CD109, CD300E, CD38, CD7, CD79A, CD82, CDC123, CDC20, CDC42EP1, CDCA2, CDCA7, CDH3, CDK6, CDKL2, CDKN2A, CDKN2B, CDYL2, CEACAM5, CEACAM6, CEBPB, CECR2, CELF4, CELSR1, CELSR2, CENPP, CENPW, CERS6, CFAP276, CFAP43, CFAP44, CFAP46, CFAP57, CFAP70, CGAS, CHAD, CHI3L1, CHI3L2, CHODL, CHRD, CHRM3, CHST3, CHST6, CIB2, CISH, CLCN4, CLDN1, CLDN23, CLDN3, CLDN8, CLEC3A, CLIC6, CLIP4, CLRN1, CLSTN2, CMBL, CMPK2, CNKSR2, CNN1, CNNM1, CNTN3, CNTNAP2, COBL, COL11A2, COL22A1, COL25A1, COL27A1, COL9A3, COLGALT2, COLQ, CORO6, COTL1, COX6C, CPA4, CPAMD8, CPB1, CPEB2, CPLX1, CPQ, CRAT, CRIP1, CROT, CRYAB, CSMD2, CSRP2, CSTB, CTNND2, CTSV, CTTNBP2, CUEDC1, CX3CL1, CXADR, CXCL1, CXCL14, CXCL16, CXCL2, CXCL8, CXXC4, CYB5A, CYB5R2, CYP19A1, CYP21A2, CYP27A1, CYP27C1, CYP2J2, CYP39A1, CYP3A7, CYP4B1, CYP4F8, CYP4Z1, CYP7B1, CYP8B1, CYRIA, DACH1, DCDC1, DCHS2, DDIT4, DEGS2, DEMA1, DEPTOR, DGAT2, DHRS2, DIPK2A, DIRAS1, DKK1, DLEU7, DLG5, DNAAF1, DNAAF11, DNAAF3, DNAH11, DNAH2, DNAH5, DNAH7, DNAI7, DNAJC12, DNAJC6, DNALI1, DNMBP, DNPH1, DOC2A, DOCK3, DOK7, DPP4, DRC3, DSC2, DSC3, DSG2, DSG3, DUSP1, DUSP4, DZIP1, EBF4, ECHDC3, ECM1, ECM2, EDARADD, EDN1, EEF1A2, EEIG1, EFCAB11, EFCAB12, EFCAB6, EFCC1, EFNA5, EGFR, EGR1, EGR3, ELAPOR1, ELF5, ELOVL2, ELOVL5, ELP2, EMX1, EN1, ENO1, ENPP1, ENTPD8, EPCAM, EPHA3, EPHA4, EPHB1, EPHB3, EPN3, ERBB4, ESR1, ETNK2, EVL, EXTL1, EYA2, F13A1, F7, FABP5, FAM107A, FAM110B, FAM124A, FAM131B, FAM135B, FAM171A1, FAM171B, FAM184A, FAM184B, FAM20C, FAM234B, FAM237B, FAM47E, FASN, FAT1, FAT2, FBLN2, FBN3, FBP1, FBXL7, FBXO15, FBXO17, FBXO2, FBXO27, FBXO32, FCRL5, FCRLA, FDCSP, FER1L5, FERMT1, FGD3, FGFR3, FIBCD1, FIGN, FLNA, FLT3, FMN1, FNDC4, FOSB, FOXA1, FOXC1, FOXC2, FOXL1, FOXQ1, FREM2, FRMD3, FRMD4A, FRMPD2, FRMPD3, FRS2, FSCN1, FSIP1, FSTL4, FUT4, FUT8, FXYD5, FYB2, FZD7, GABBR2, GABRB2, GABRE, GABRP, GALNT10, GALNT12, GALNT13, GALNT16, GALNT3, GALNT6, GAMT, GARIN6, GATA2, GATA3, GCNT2, GCSAM, GDF15, GFOD1, GFRA1, GIPC3, GJA1, GLB1L2, GLDN, GLI3, GLIPR2, GLRA3, GLUL, GNAI1, GNG4, GNLY, GP2, GPAT3, GPR161, GPR180, GPR63, GPRC5A, GPRC5B, GPRIN2, GPT2, GPX7, GRAMD2A, GREB1, GREB1L, GREM2, GRIK3, GRIN1, GRIN2A, GRIN2B, GRM4, GRM6, GRPR, GSDMC, GSPT2, GSTA4, GSTM3, GSTP1, GTF2H2, GTF2H2C, GUCY1A1, H1-1, H2BC9, H3C10, H3C6, H4C15, HACD1, HAPLN3, HAS3, HCAR1, HENMT1, HERC5, HGD, HHAT, HID1, HLA-DOB, HMGA1, HORMAD1, HOXB2, HOXB3, HOXB4, HOXB5, HOXB6, HOXC10, HOXC4, HOXC5, HOXC6, HOXC8, HOXD8, HPGD, HPGDS, HPX, HR, HSPA2, HSPB8, ICAM1, ICAM2, ID4, IDUA, IFFO2, IFI44, IFI44L, IFIH1, IFIT2, IFNLR1, IGDCC3, IGF2, IGF2BP2, IGF2BP3, IGFBP4, IGFBP5, IGFBPL1, IGSF1, IL12RB2, IL17RE, IL20, IL27RA, IL32, IL33R, IL34, IL6ST, IMPA2, INAVA, INHBB, INPP4B, INPP5J, INSYN1, IQCJ-SCHIP1, IQUB, IRF4, IRX5, ISOC1, ITGA6, ITGB4, ITGB6, ITGB8, ITIH6, ITM2C, ITPK1, ITPR1, ITPRID1, ITPRIPL1, IYD, JPH2, JRKL, KANK4, KAT6B, KCNA2, KCNC2, KCNC3, KCNC4, KCND2, KCNE4, KCNG1, KCNH1, KCNJ11, KCNJ2, KCNJ3, KCNK15, KCNK5, KCNK6, KCNMA1, KCNMB2, KCNN4, KCNQ4, KCTD14, KCTD6, KDM4B, KHDRBS3, KIAA0825, KIAA1549L, KIF12, KIF1A, KIF9, KIFC3, KIT, KITLG, KLF5, KLHDC7A, KLHDC9, KLHL31, KLK10, KLK5, KLK6, KLK7, KLRC1, KLRG2, KRABD1, KRT14, KRT16, KRT17, KRT23, KRT5, KRT6A, KRT6B, KRT7, KRT81, KRTCAP3, L1CAM, L3MBTL4, LAD1, LAMA3, LAMB3, LAMC2, LAMP3, LANCL2, LANCL3, LARGE1, LARGE2, LBR, LCN12, LCN2, LEF1, LETM2, LGALSL, LGR5, LIN7A, LIPG, LMNTD2, LMO4, LMOD1, LMX1B, LNX1, LOC107983987, LOC112694756, LONRF2, LPIN1, LPL, LRG1, LRGUK, LRIG1, LRP4, LRP8, LRRC17, LRRC3, LRRC46, LRRC49, LRRC8C, LRRIQ1, LRRN4CL, LTO1, LUZP2, LY6E, LY6K, LY75, LYN, LYNX1, LYPD3, LYPD5, LYPD6, LYPD6B, LZTS3, MACIR, MACROD2, MAGED2, MAGED4B, MAGI3, MALRD1, MAMDC2, MAML2, MAP2, MAP3K21, MAP7D3, MAPT, MCCC1, MCCC2, MCF2L2, MCTP2, MDFI, MDGA2, MEAK7, MED13L, MEGF10, MEGF9, MEIS3, MELTF, MET, METTL8, MFGE8, MFSD2A, MGAM, MGAM2, MGST1, MICALL1, MID1, MISP, MISP3, MKRN3, MKX, MLPH, MME, MMP17, MMP7, MNMIP1, MOB3B, MOCOS, MOGAT2, MORN3, MPP2, MPP7, MPZL2, MREG, MROH6, MROH7, MRPS17, MRPS30, MS4A14, MS4A2, MSANTD1, MSI2, MSLN, MSN, MSX2, MT1X, MTHFD1L, MUC15, MUC16, MUC19, MUC2, MUC6, MUSK, MX1, MX2, MYB, MYCBPAP, MYH14, MYLK4, MYO3B, MYO5C, MZB1, N4BP3, NAGS, NALF1, NAT1, NAV3, NBEA, NBPF4, NCAM2, NCCRP1, NCMAP, NCOA7, NCR3LG1, NDNF, NDRG2, NECTIN1, NEK10, NEK5, NES, NEURL1, NFATC4, NFIB, NHSL1, NIPAL1, NKAIN1, NKD2, NME5, NOP2, NOS1AP, NOSTRIN, NOTCH1, NOVA1, NOXA1, NOXRED1, NPDC1, NPNT, NPR3, NPY1R, NR2E3, NR2F1, NR4A1, NRCAM, NRIP3, NRK, NRXN3, NTN4, NUDT4, NUDT8, NUP62CL, NWD1, NXNL2, NXPH3, OBSCN, ODC1, OGN, OLFM1, OLFM4, OMD, OPLAH, OPN3, OPTN, OR13G1, OR1C1, OSR1, OTX1, OVGP1, OXTR, P4HTM, PABPC5, PADI2, PAK3, PALM, PAPSS1, PARD6B, PARM1, PATZ1, PAX6, PCDH10, PCP4L1, PCSK6, PDE10A, PDE4B, PDE9A, PDK1, PDXK, PDZK1, PDZK1IP1, PEG3, PERP, PEX11A, PFKP, PGBD5, PGGHG, PGM1, PGR, PHF21B, PHGDH, PIEZO2, PIK3C2G, PIWIL4, PKIB, PKP1, PLA2G4A, PLAAT4, PLAG1, PLAT, PLB1, PLBD1, PLCD4, PLCG2, PLCH1, PLCL1, PLD1, PLEKHD1, PLEKHF1, PLEKHF2, PLEKHG1, PLEKHG4B, PLEKHG6, PLIN2, PLIN5, PLOD1, PLP1, PLPPR4, PLS3, PLSCR1, PLXNA2, PM20D2, POLD4, POLN, POTEC, POTEE, POTEI, POTEJ, POU2F3, PPARA, PPARGC1A, PPP1CB, PPP1R14C, PPP1R1A, PPP1R3C, PRAME, PREX1, PRKAR2B, PRKX, PRLR, PRNP, PROB1, PROM1, PROX1, PRR15, PRR15L, PRRG1, PRRG3, PRRT2, PRSS12, PRSS16, PRTFDC1, PRUNE2, PSAT1, PSD3, PSPH, PTCH2, PTCHD1, PTGER3, PTGFR, PTPN14, PTPRT, PTPRZ1, PWP2, PXDC1, QDPR, RAB11FIP1, RAB27B, RAB29, RAB30, RAB3B, RAB6B, RAB6C, RAB7B, RABEP1, RADIL, RAI2, RAPGEFL1, RARA, RARRES1, RASAL1, RASD2, RASEF, RASGEF1B, RASGRF1, RBM24, RBM38, RBM47, RBP7, RCAN1, RCSD1, RDH10, REEP1, REEP6, REPS2, RERG, RET, RETREG1, RFX8, RGL3, RGMA, RGS11, RGS2, RGS22, RHBDL2, RHOB, RHOV, RIBC1, RIC3, RIMS3, RIMS4, RIPK4, RMND1, RNASE1, RND1, RNF145, RNF182, RNF212, RNF43, ROPN1B, ROR1, RORB, RP1, RPH3AL, RPP25, RPP40, RSAD2, RSPH1, RSPO3, RSU1, RTN1, RTN4RL1, RTP4, RUNX3, S100A1, S100A11, S100A6, S100A9, SAA1, SAA2, SACK1B, SACK1E, SAMD11, SAMD15, SCD, SCD5, SCEL, SCGB1D2, SCGB2A2, SCIN, SCN7A, SCNN1A, SCPEP1, SCUBE1, SCUBE2, SDC1, SDR42E1, SEC14L2, SECTM1, SEMA3B, SEMA3C, SEPTIN3, SERPINA1, SERPINA5, SERPINA6, SERPINA9, SERPINB5, SERPINE2, SETBP1, SEZ6L, SFN, SFRP1, SFT2D2, SFXN2, SH3BGRL, SH3GLB2, SHC3, SHC4, SHROOM3, SIAH2, SIDT1, SIM1, SLAIN1, SLAMF7, SLC12A2, SLC13A3, SLC14A1, SLC15A1, SLC16A1, SLC16A10, SLC19A2, SLC19A3, SLC1A1, SLC1A2, SLC22A3, SLC22A5, SLC25A18, SLC25A37, SLC25A48, SLC26A1, SLC26A2, SLC27A6, SLC28A3, SLC29A3, SLC2A1, SLC2A12, SLC34A2, SLC35C1, SLC35F2, SLC35F3, SLC38A11, SLC39A6, SLC40A1, SLC43A3, SLC44A2, SLC44A3, SLC44A4, SLC45A3, SLC47A1, SLC4A11, SLC4A8, SLC52A2, SLC5A1, SLC5A6, SLC6A11, SLC6A14, SLC6A17, SLC6A4, SLC6A9, SLC7A2, SLC7A5, SLC7A8, SLC9A6, SLC9C1, SLCO4C1, SLCO5A1, SLITRK5, SLITRK6, SLPI, SLX9, SMAD3, SMC1B, SMCO4, SMIM14, SMO, SMOC1, SMOC2, SMYD2, SORBS2, SORCS1, SORD, SOSTDC1, SOX10, SOX6, SOX9, SPATA18, SPATA24, SPATA31H1, SPATA6L, SPDEF, SPEF2, SPEG, SPIB, SPMIP5, SPOCK2, SPRY3, SPTBN4, SPX, SRARP, SRCIN1, SREBF1, SRGAP1, SRSF12, SSTR2, ST14, ST18, ST3GAL6, ST6GALNAC3, ST6GALNAC5, ST8SIA1, ST8SIA6, STAC, STAC2, STARD10, STC2, STEAP3, STEAP4, STK32B, STMND1, STON2, STOX2, STXBP5L, STXBP6, SULT1A1, SUSD2, SUSD3, SVIL, SYBU, SYNM, SYNPO2, SYT1, SYT13, SYT14, SYT17, SYT9, SYTL2, SYTL4, SYTL5, TACSTD2, TANC2, TANK, TAPT1, TBC1D9, TBX19, TBX3, TCEAL1, TCEAL3, TCEAL4, TCF7L1, TDRD5, TENM3, TESMIN, TEX9, TFF1, TFF3, TGFA, TGFB2, THRSP, THSD4, THSD7B, TINAGL1, TINCR, TIPE3, TLR1, TLR6, TM4SF1, TMC5, TMCC2, TMEM101, TMEM108, TMEM123, TMEM139, TMEM144, TMEM150C, TMEM158, TMEM178B, TMEM200C, TMEM229B, TMEM232, TMEM26, TMEM38A, TMEM64, TMEM71, TMOD1, TMOD2, TMPRSS13, TMPRSS2, TMPRSS6, TNFRSF11A, TNFRSF21, TNIP3, TNNT1, TOB1, TOP1MT, TOX3, TP53BP2, TP53INP1, TPBG, TPO, TPPP3, TPRG1, TPRN, TPSAB1, TPSG1, TRIM2, TRIM29, TRIM3, TRIM47, TRIM58, TRPM6, TRPV3, TRPV4, TRPV6, TSPAN12, TSPAN2, TSPAN33, TSPO, TSPYL5, TTC22, TTC23, TTC23L, TTC34, TTC39A, TTC39B, TTC6, TTLL4, TTLL9, TTYH1, TUB, TUBA3D, TUBA4A, TUBB2B, TUBB3, TXNDC16, UBASH3B, UBD, UBXN10, UGCG, UGDH, UGT2B11, UGT2B15, UGT8, ULBP3, ULK4, UNC13D, UNC5C, VANGL2, VASH2, VAV3, VGLL1, VMP1, VNN2, VSNL1, VSTM2A, VWA1, VWDE, WDR72, WIPF3, WNK2, WNK3, WNK4, WNT3, WNT5B, WNT7B, WWP1, XBP1, XK, XKR9, YBX1, ZBTB8B, ZC3H12C, ZDHHC11, ZDHHC11B, ZG16B, ZIC1, ZIC4, ZMAT4, ZMYND10, ZNF214, ZNF280B, ZNF334, ZNF396, ZNF442, ZNF454, ZNF469, ZNF486, ZNF516, ZNF552, ZNF586, ZNF587, ZNF587B, ZNF652, ZNF703, ZNF814, ZNF844, ZNF91, ZNF92, ZNF99, ZPLD1, ZSWIM4, ZSWIM5
Column: 41419_2023_5908_MOESM11_ESM.xlsx-DEGs_HR_vs_TNBC-Unnamed_4
Caption: upregulated and 410 genes were downregulated in HR+ vs HER2+ (Fig. 2A, and Table **S2**)  Table S2

Paper: PMC10338679 (part 6 of 9)
